Paper: PMC11058262 (part 1 of 3)
Gene lists read by software from the paper's tables and supplementary files (Rummagene). Names were converted to human gene symbols, whatever the organism studied; row order is not kept.

Column: HSR2-7-e2079-s005.xlsx-GSE143754-diffExp-id; HSR2-7-e2079-s004.xlsx-GSE143754-gene
Genes (1255): SRP72 ADIPOR1 CAPN7 AAK1 RCL1 SGPL1 FAM117B CAMK1D RPS15 MT1H INSR TSPAN6 BTBD1 EIF2S3 SS18 KAT6B PNPT1 LMBR1 PM20D1 AKR7A3 TIFA ACTA2 GDE1 ATXN7 SAP130 FAAH2 DUX4 ERO1A NR5A2 LRP6 IQCK RAB3D MYL9 SRPRA SYBU GDF15 IGF1R SRR ZDHHC2 STRADB HS6ST2 SINHCAF PRR35 SMAD4 MYO5C TMED2 CCKBR DUSP23 SYCN COQ2 FARSB CMTM8 LONRF3 PTPDC1 MT1F SLC9A7 ANPEP RGPD3 MT2A PLA2G1B C5 UFL1 GOLGA8A PAIP2B PSMD12 ZSWIM6 SERPINB1 CASP4 PLXNA2 LTA4H H4C11 FCHO2 JADE1 PTBP1 RAD17 MAP3K7 SLC49A4 PPP2CA GPN1 GALNT3 TEX2 UQCRC2 HADHB PRLR RAF1 SDC2 NF1 LIFR SLC30A1 RALGAPB PRRC1 POLR1F DOCK7 PROX1 SLC39A14 DEFB1 TMEM50A C5orf22 TAF2 USP12 KLHDC10 NAMPT LSM12 RANBP9 COG6 RPS2 LRRC26 RNF128 TCTN3 NRAS SLAIN2 TMEM184C UBR1 PWP1 RAB5A KARS1 NUP54 C20orf144 NDUFB5 ASAH1 MOSPD1 NDRG3 CELA2A ADORA2B PPP2R3A CFAP68 WASHC5 CPEB4 DHX40 ATP5F1B EBPL FOXN2 RSU1 MIOS CPNE3 CTH ELP4 SELENOI TUBG1 CPA2 SLC25A38 PEX1 POLR2K EIF2S1 KLF3 SYNJ2BP-COX16 EGFR PMM2 ZNF33A ABCE1 HINT3 GALNT7 TBC1D23 FAM90A20 CCNG1 GNAI3 BCLAF1 UBLCP1 ATP8B1 FAF2 GTF2A1 RANBP2 SMYD2 NIFK GAREM1 SLC38A1 NAT14 PTGDS RGS2 PLAAT5 UFSP2 MAP3K5 H1-4 AGFG1 S100A6 POGZ ERN1 SRSF8 DHX32 CLDN2 OSBPL9 COX8A PPP6C DCTN4 SORBS2 COA7 CTRL CELA3A MT1G TDRD3 HEATR1 TM9SF2 KCNJ16 PDCD6IP GTF2H1 PATL1 EGF PPP1R15B USP3 NRG4 FBXL14 TNPO3 ENTPD3 SLC25A6 ECI2 RBM18 RPS16 PRPF8 RTRAF HIPK2 CTBS WLS NR1D2 NECAP1 PRXL2A MYO5B CDH1 TMEM131 UGGT1 GAS2 CPXM1 A1CF GNL3 IRF6 SLC30A9 TBC1D30 VTCN1 DAD1 TSG101 IRS2 PIAS1 TAGLN SLC10A7 SDAD1 DIS3 ARL14 MAPK1IP1L TMPRSS2 EIF2AK3 SSR1 QSER1 CA12 MAPK6 EMSY RRAGD MTMR12 NUP155 MFN1 UAP1 SLC39A9 UST FAM91A1 TC2N IDE SLC71A1 OSBPL1A IBTK CLPS APOOL SIK1 GABARAPL1 UBE2R2 TMEM254 GUCA1C PLAA PGAP1 SEH1L PGGHG PTDSS1 NOP10 B4GALT5 ARFGAP3 ZBTB41 MOB1A MAP4K5 ARGLU1 HLTF RIPK2 LAMP2 APEX1 PRPS1 ADNP2 PUS3 GMPS UBA2 SELENOT NIPAL2 TBC1D15 RIMOC1 ZNF562 ARRB1 SCYL2 TOX4 UBL4B COL6A2 HSP90AB1 TAX1BP1 USP10 RB1CC1 CDK14 RHOBTB3 CTRB2 TOB1 GINM1 DIMT1 NIBAN1 F8 COMP SPAST HEATR5B MMP2 CNKSR3 CEMIP2 MAOA ZNF710 DENND4C DERL2 SLK CREB3L1 UFSP1 STK17B UBE4B TM4SF1 CHP1 DYM PPIA NOB1 SOS1 TSPAN13 SPX RNF38 ZNF280C SHOC2 PRPS2 MSH6 MANSC1 PLA2G2A NCOA1 HAT1 ISOC1 HBB ZDHHC13 SREK1IP1 OCLN ESRP1 GOLT1B OR2A7 GSTA1 API5 ACAT1 PRDX6 NFIC HPS3 TRIM24 TMEM192 EEF1AKMT3 CDK13 SPTLC1 IRAG2 RHOT1 SLC30A7 COPS3 ZBTB10 ACSL1 NMD3 PLK2 EPB41L5 SLC7A1 RYR2 AHCTF1 MGA YBX3 AKAP13 TSPAN31 DUSP10 COQ10B NOAZFP REPS2 MUC6 TMEM33 RPF1 RSL1D1 KRR1 RAB21 SEC61A1 GPHA2 RLF TARS1 ZNF654 AP5M1 JMY HCN1 SLC41A1 CAT SCMH1 PALM AFF1 TMEM135 AGO4 SEC23B COPB2 HSD17B11 KDM6A PLP2 PPP2R2D CCDC6 METAP1 BOD1 PRKAA2 FBXW11 LRPPRC VIRMA ARHGAP21 MMGT1 PGM2L1 MAP3K2 ZDBF2 PLBD1 ARRDC4 EZR GP2 OS9 CSTF1 TFRC ATMIN WSB2 TMEM87A RGPD1 GDAP2 NUFIP1 SPTLC3 CXCL11 GPHRB GCNT4 MED13L USP8 MRPL58 SCFD1 PAG1 EI24 ZNF33B DLD SLC4A4 LARP4 TOM1L1 ODC1 DDX10 APPL1 NUDT12 CCNI SBDS RNF141 DENND4A ASB8 SLC7A11 STAM RPS6KB1 IFRD1 KIAA1143 MAPK9 GALNT1 IFNGR1 ERGIC2 SEC24D MAGOH CNKSR2 PTF1A VWA8 TFAM ARHGEF28 MRPL32 MYC GALNT11 GRPR BPNT2 FZD3 PAK1IP1 PIERCE2 NOL11 MTX2 PER1 RGPD6 GMCL1 IPMK NAE1 CHAMP1 SMIM26 SLC16A10 EXOC8 BIRC6 MGAT4A GREM1 RABEP1 TRAM1 TRIM33 CDC42SE2 ARCN1 JAGN1 UBL3 AASS CNOT4 TPSB2 ZBTB2 EMILIN1 ELOVL7 MPV17L AUH ANXA3 DPP8 CHM PCDHB4 FAM13A MTUS1 SLC20A1 ALMS1 FMOD RIDA NOMO1 CLDN10 MED14 SIAE NPAT TES ANXA9 ELOA RPL8 UGT2B15 BTF3L4 FRY RALGAPA1 ZCCHC2 PER3 RBBP6 AFF4 UBE2B DTNA ERG28 COX5A AASDHPPT ACP1 SMC5 SIRT1 MUC1 FAR1 UGT8 CEP192 PGM3 JMJD1C NOL10 RHBDD1 PLCE1 EIF3E TFF1 SLC35A3 TGM2 TMEM39A MRPL50 LIPH ETFDH ARFGEF2 MYO10 COL1A2 COXFA4 SKIC3 USP47 TIMM9 RABL3 SLC27A2 RNF114 HSPA4L SCAF4 ALB ALCAM RSPRY1 ITIH1 CATSPERB FOXJ3 TXNDC12 EMC4 PPP2R1B PARM1 YEATS4 GLG1 TMEM97 ZYG11B RSL24D1 SRP54 LGR4 SYDE2 HIVEP2 EGLN1 SH3BGRL HADHA TFB2M TMEM38B GADD45B AZIN1 RGPD4 COX7C RICTOR ERLN PLA2G12A BFAR ZHX2 IQGAP2 TMEM87B ACSM3 RABGGTB ERP27 CSE1L SNX13 NPY1R C3orf52 COL6A3 HHIP GOT1 BNIP3 PDP2 OXA1L TLR3 HOOK1 MRPS10 CLOCK CUL5 LETMD1 SELENOK MARF1 SMAP1 NEDD4L PMPCB RPS13 ATF7IP2 INTS6 TASOR2 ALG9 ERP44 MT1A TMEM62 MTHFD2 ABAT LRRC8B ANKRD13C LMAN1 USO1 GNMT MIA3 NHLRC2 MTCH2 PIP5K1A DCAF10 CWC22 LCLAT1 MED13 LRRC58 MTF1 PSENEN SGK1 MCCC1 UTP4 MAN2A1 URI1 P4HB ACADSB BCAS2 ELF1 PDHX UTP20 ZDHHC20 MOCS2 AIMP1 NEO1 UBE2D1 IL22RA1 OXSR1 CDV3 DAAM1 USP16 LMTK2 WDR75 ZNF595 POU4F3 GPHRA PKP2 DBT CCNC IREB2 IMPA2 USP9X TAPT1 IFNAR1 PAK2 VPS54 ARFGEF3 GNPAT PEX7 SMDT1 SLAIN1 DSG2 PCGF5 CCDC25 SLC39A8 FHIP1A ARSL SPEN LSG1 ZC3H7A ARL5B POLD3 ENSA MT1E COL1A1 VTA1 RBBP9 MBNL3 SIK2 SLC7A2 ALG8 DRAM2 ATF2 EML4 MT1M ACBD3 KAT6A RPL34 GALNT12 DHX29 MRPS30 AMD1 ANKEF1 FYTTD1 STT3B GOLGA8B USP7 RINT1 ARHGAP18 DNAJC15 SEC62 ALG2 SLCO4C1 R3HDM1 AQR LPCAT3 ESRRG KMT2A ACOT13 DSC2 FGL1 STAM2 ADIPOR2 ODR4 CLDN1 MALT1 CREBBP RBL2 H2BC12 SNX9 TNFAIP1 NAA16 IKZF5 PDIA2 HIPK1 COX7A2L ANO5 SLC39A5 HSD17B12 SLC35D2 GSPT1 USP38 MCCC2 CELA3B HUNK PRSS2 KMT2C SEC24A STXBP6 YIPF4 BRCC3 APOO MTMR10 SPARC STAU1 AATF DMXL1 SCAMP1 TMED7-TICAM2 NADK2 SRI ARHGAP12 CS NNT DUSP4 CCL19 PON3 SPPL2A BCKDHB NKX6-2 KLF6 NUDT21 SLC41A2 XPOT SSR3 ANKRD22 PSAT1 PAPOLA CCSER2 NUP98 MRPL37 LAPTM4A MED23 TMEM147 SOS2 ALDH1L2 SLC25A3 TMEM179B PCYOX1 RPL28 ANKH RSBN1L ORC5 NLK KAT2B RGPD8 PTPN3 MAN1A2 SNTB1 PDE12 OR1K1 SPG11 PPAT HEXB UBQLN1 SIN3A REPS1 WDR43 ATF6 HEG1 OR2A4 KLF2 RAB4A FKBP11 PPP2R5C TSPYL4 KYAT3 CLCC1 PGGT1B CELA2B B3GNT2 SEC22B USP34 TM4SF4 MRPS27 RNF223 MRPL39 ZDHHC9 DCP1A FHIP2A LONRF1 RPL18A LMBRD1 ZNF704 PEG10 TMEM181 PDZD8 PYROXD1 ALDH6A1 LRIG1 SRPK1 CHD1 HERC5 CNOT2 DUSP16 MOB4 KLK1 MT1B RTN3 FBXO3 DDX47 COL5A2 SH3YL1 POF1B DIS3L EBAG9 UBE2W ZFR PBLD PABPC4 RRN3 RORA TMEM106B PLTP ATP6V0E1 RWDD2B ATG2B NIP7 MTHFD1 ANO6 UBE4A RPF2 COPG1 TMEM65 EIF3H TMEM47 ITFG1 COL3A1 RAB1A MPP7 PIGH FPR3 ELL2 PIGK HSPA9 EIF4B NETO2 PTP4A1 TMEM123 NIPA2 TPM2 NUP153 NSA2 AFTPH UXT MT1X DCTN6 LCMT1 SHC3 COX6A1 ZNF277 GPHN PTMS TNPO1 MAPK1 RETREG1 TUBGCP4 UGT2A3 FNDC3A N4BP2 FBXL4 TMEM131L UBE2G1 TMEM230 SERINC3 NT5DC1 PRRC2C OSBP PPP1R10 PHF3 SLC71A2 XPO7 ABHD10 TFPI2 TAB3 PSMA3 MAGT1 LGALS1 GDI2 C2CD4B COBLL1 LKAAEAR1 PTGER4 GATC VEPH1 ATL2 CACHD1 LMO3 IPO5 LTN1 MRPL45 ATP5MG B3GNT9 BLTP1 STC1 ABHD2 IGBP1 EEF2 PRDX3 PROSER1 TBCC TMEM59 BCAT1 HES5 SARAF COPS2 SYCP2 RDX BICC1 ICA1 PARD3 IGFBP4 CCT4 AGPS MED1 CCNT1 MECOM UGT2B7 ONECUT3 SLC16A7 ANKRD17 MBTPS2 CDK8 CEP57 H1-2 HMGCS1 AGA DDX21 LACTB SNX2 STYX PRPF4 ABHD18 KLB TRAPPC6B NOMO3 CCNT2 TJP1 KPNA4 RAB7A TRIB1 SUCLG1 ATP11B FNTA RAMAC RC3H1 ERRFI1 TMX1 PAK3 MANEA LPAR3 CNOT7 COL5A1 NTN4 FEM1C CHRM3 USP25 FKBP5 PTBP3 RGPD5 S1PR4 SENP1 BARX1 SLC35A5 SIDT2 PA2G4 ENPP1 SUPT7L PCBD1 DHX15 RRM1 SGK3 EIF3A WASL LIN7C RWDD4 ATOSA RDH10 NUS1 HNF4G SDC4 VSTM2L RNF144A PTER PNMA6A GSTA2 BACE1 KRT18 IMPDH2 COCH XPR1 ACTG1 PSME4 PRKCI MBNL2 TPGS2 SLC25A33 IDH3A PDLIM5 TXNDC16 VCX SRP68 IL18 AMFR MUC15 CD46 NFIB GPRIN3 UFM1 HNRNPA0 TMEM245 TLE1 CRYZ TPSAB1 YME1L1 SLC38A3 MACO1 RNF13 AP3M1 LMBRD2 IAPP SEC31A SRD5A3 NTAN1 NEDD1 PDK4 SLC3A1 CPSF2 KCMF1 DEPP1 ACO1 TPMT REG4 SVIP SMCHD1 BCL6 SEC24B ATP2B1 RASSF6 DHTKD1 FAXDC2 UBA6 KPNA3 NOA1 UBR3 ZNF770 MBIP CCDC47 PPP4R1 TSC22D2 DDX6 BTG2 SLC33A1 PIP5K1B RRM2B ACADL PPP6R3 EPB41L4B CTRB1 SLC35F5 IARS2 SLC39A6 BTD SLC38A2 KIF5B CEP20 CEL AP1G1 ZBTB33 S100A12 CTRC ATP8A1 PIK3CB RASEF ACOX1 LNX2 CYP51A1 KLHL15 RAB11FIP1 WIPI1 ELAPOR1 PIGN RBPJL PLEKHA3 ATG4A SRBD1 LARP1 BCOR NOLC1 ME2 PELI2 KIF1B TRHDE TTC17 BZW2 DNAJC3 BKGD SEC63 ENPP5 RPL36 RPS5 DNAJC10 ARHGAP32 AS3MT TOMM70 EIF3K TAF9B PRSS8 RRS1 SERINC1 NBAS CSNK2A3 TMEM69 NUDT19 MID2 FBXO25 CXADR LRBA VPS35 TM7SF3 HDAC2 SPCS3 PHKB GJC3 CNOT1 SUCLG2 CADPS2 NIPBL FOXP2 KLF10 NOMO2 CREG1 DSP CCDC59 NCOA4 SLC31A1 RIOK3 UCHL5 TRAF6 SLC43A1 DPEP1 CSNK2A2 GSTM3 RAD23B THY1 PSMD5 SWT1 GTF3A HELZ WDR36 PSMD10 ATP5F1C ZBTB21 LDLR ZCRB1 GFPT1 ITSN2 GGCT STXBP3 SERP1 SLC19A2 STT3A SLC20A2 DTWD2 LTV1 TRAPPC11 ERLEC1 ESD NOP58 MSMO1 RAB27B CHMP2B VLDLR TOMM20 LARP1B ZNG1B YES1 UPK1B HACD3

Column: HSR2-7-e2079-s005.xlsx-GSE25724-diffExp-id; HSR2-7-e2079-s004.xlsx-GSE25724-gene
Genes (1942): EPS8L3 MORF4L1 PSG6 NARS2 PRR11 DUSP9 PRMT1 MPHOSPH8 DLK1 USP25 AK6 TXNL1 SOCS2 PIK3CA PIP5K1C OSBPL9 TNIP1 SMNDC1 MTCH2 CAND1 TXNDC15 CLNS1A MLC1 SAMHD1 TBCC CHPF HMGN2 TSPYL4 EOLA2 UBR7 C2CD5 IL1RAPL2 NDUFAB1 ZFC3H1 OPA1 COPS2 CD46 PSMA3 DRICH1 ZNF646 ZNF146 MTO1 BBS4 HDDC2 MKKS MUC5AC MTERF3 UBE2G1 MUC2 CTBS VPS26A ANKMY2 CLGN MED17 WSB2 RAN SNRNP27 TMEM63A SSBP3 YBX2 TARDBP DR1 PIK3CD AZIN1 CSTF3 CDC50B CLPX P2RX6 DCTN6 MRPL13 PKD2 HADHB RHCG SNRPD1 CLIP2 DNAJC9 MINK1 EIF2AK3 NR0B1 SEMA4C ADNP XAB2 RNF7 CD99 SLC38A3 PITPNA HOXC8 KLF11 UFL1 MIA3 MAST4 DAD1 IDO1 PTPRT ASPH CYP2A7 TAF1C UBE2M GTF2H3 STOML2 MAPK9 UBQLN4 PRPS1 AKAP13 CROCC NAA50 EPS15 EMC2 SLAMF7 LRRC20 GOLGA5 PPP3CB CDC42EP2 HSPA2 C1QBP MKNK2 KCTD3 THBS2 LIME1 ALG9 ADO TXNDC9 RBM39 PAPSS1 UBE2Q1 DPY19L4 MUC5B PEF1 THAP12 KHDC4 PGD GALNT8 REV3L SDHC PNRC2 PCF11 MANF GPR52 IHH CRKL GPATCH2 LY6D RNF122 RNF11 PARP12 LRP1 CATSPERZ HLTF ICE1 SRP19 TFB2M CHORDC1 CLK1 GORASP2 BEST2 TOR1AIP1 NOAZFP GOLPH3 CFAP20 FBXO7 RARS1 TASOR EIF4A3 DDHD2 TMEM230 SSR2 DDX21 MYO1C PSMC3 WFDC1 P2RY4 TRMT5 ERO1B TOPBP1 BDKRB2 RBM7 PCMT1 DESI2 GATA1 ANKFY1 LTA RNF115 SLC30A9 GPR4 PHB1 PRDX4 EPHA4 FOXL1 CEP15 RGS6 TASP1 ENPP4 CNTN2 MYBPH TMEM208 MTHFD2 CACNB4 MLLT11 LENEP GGCT NFIL3 PARL IFITM1 DNAJA2 LAMTOR3 KDELR2 CCL5 MAP2K4 GLOD4 STAG1 OAZ1 HSD17B11 POLR2B TMEM50B IMP4 NUDT7 CLCA1 ZNF706 KRCC1 TEX13B UFSP2 SLPI NPFFR1 TM9SF2 ALS2CL VWA1 ANXA7 FPGT CGRRF1 ONECUT2 S100A1 C1D CERS2 NEK7 SNAP25 ANKRD49 RDH16 MRPS30 HAPLN2 COQ10B PGLYRP4 NUP42 MAN2A1 CMTM6 TMED3 NDUFB6 RTN3 TOM1L1 TYMP RRN3 CHCHD3 RASA1 TRIP4 POLR3K ARPC1A HSPG2 NFATC4 PSORS1C2 ATP6V1H PARP4 PLEKHA4 ADAM15 PEPD NDUFB5 CRNKL1 MAGEH1 CLP1 EIF1AX CNN1 CERK VPS54 CD74 DNAJC12 PPIB MAT2B DEK C6orf120 GJA8 PAQR3 GC TRIP10 GMFB MIER2 SPDEF DAP CANX ANKRD46 KIR3DS1 YWHAH TMED5 EIF5 PLEKHB2 KATNB1 PDGFRL COX7A2 CYP2A6 DDX46 CDC73 DUX1 ISOC1 NDOR1 ATP6V1E1 VLDLR CCN5 BCAM MZT2B PTCD3 CRY1 PAPOLA CNBP GET1 CXCL13 OR10C1 RAP1B PCK2 OPLAH MRPL9 PEX11B LMTK1 GRSF1 ASNSD1 CDKN2AIP ETV7 TRMT11 MDH2 RBM17 DAO PSAP AGA GNA15 ZC3H7B APEX1 MRPL52 PIK3C2A CACFD1 PSMG2 ZAP70 SASH3 TCERG1 PIGA KCNA1 EIF4E TCEAL1 INPP1 HOXB1 IPO5 OSBPL11 ACVR1 CPNE7 SCG2 NUDT15 LSP1 B3GNT4 RHOD TP53TG5 SCAMP4 TASOR2 FUCA1 CPTP CDX2 UPF3A POLQ ANXA13 UTP6 COPS5 SCNN1B PECR UGP2 PDHB FBXO3 HMG20A EDEM1 YY1AP1 PSMD12 COPS6 DCK GPRIN2 TSNAXIP1 SNW1 TRIM13 DPF2 RAD54L SLC25A32 PUS7 MORF4L2 MRPL2 MFSD11 CPN2 SNAPC4 NELFCD LAPTM4B TMEM131 LMBRD1 RBBP4 PPP2CB INF2 HTR3B ITFG1 MAP3K11 LMO2 GCC2 SERINC1 GJD2 ACP3 TDG TCEA1 C1QTNF1 BRD3OS CD79B SSBP1 ZBED5 TRMT61B ACLY FAM13B GLI1 BTK BZW2 PRKCZ CDKL2 CRYZ MFNG ATP5MG MNT EED NDE1 ATP6AP1 EXOC1 LGR4 RPL15 ACAD8 TRIM37 DBF4 SLC66A1 CST3 ICAM4 CCNG1 HMGB2 EHD2 SCGN DNAJC10 SLC13A4 AKR1B1 RAPGEF3 IL7R CENPC PSMF1 ABI1 STAM SRP54 RPA1 TMEM9B NOL4 MTREX HS2ST1 CD2AP APOL1 RIN1 EML3 TRAPPC3 SF3A2 ZNF302 CHST5 MRPS15 CARD14 TMEM50A DUOX1 EIF2B1 PSD3 IBA57 GPR31 PRPSAP1 ZMIZ2 GJB4 PLEKHG3 PPP1R13L CYCS ADGRB1 MTX2 RRP15 HINT1 CREG1 RAD21 FNBP4 CA7 TMX4 RSBN1 EFR3A UAP1 RADX RPL7 CER1 TMEM248 PTEN PARK7 ITGAE INSM1 NUDT3 DPM1 GSPT1 PAPSS2 OARD1 SLC35A5 TULP4 ATR MMADHC COX5A SNX24 DUSP14 SEC63 STARD5 PRUNE2 RAB2A ROCK1 NTSR2 SNX7 XRCC5 DHX35 RBM12 C11orf58 C17orf75 PIGC RHOBTB3 RAD17 PSMD8 SEC11A TM9SF3 HERPUD1 ARID5B ARMC1 TOX3 FBXO28 RPS12 ATRN SH3TC2 TTC19 RCHY1 AHCY LTBP2 YES1 KCTD17 PRPF8 GGA1 FANCF MAN1A1 NKAIN1 TOGARAM1 GGTLC2 PPT1 FAM8A1 DCC CFH VDAC1 ITGAX ARMC6 POGK RSL24D1 PAXIP1 SNRNP25 PDE1B ORC3 OASL ZNF408 LAMTOR5 PTS G3BP2 SNRPE TBC1D9 CYP4F2 TNFRSF14 SCFD1 SEMA4G SLC17A6 NHLH1 SLC39A7 PRP4K TRIM62 PUM2 NSMAF OXSM CUL1 FCGBP TMEM14A CCDC15 CBX1 TNFAIP2 POLE3 CDK18 SEMA7A KIR2DL5A SOD3 RCN2 KIFAP3 SLC1A6 VBP1 PDS5A GPR153 H2AZ2 RAF1 SRRM2 RPL3L GET3 C14orf132 ALOX15B ZBTB1 SSR1 MTMR6 PRODH2 WASHC5 COPS4 MRPL39 HSPB6 GPSM3 MPC1 SEC13 CDA AKAP11 HIRA CX3CL1 ELP4 SUPT16H ATP6V1A GLRX5 SLC7A11 PDCD6IP IL19 DIRAS3 CDK4 NUCB2 ZSWIM1 SLC30A1 TSPAN12 TMEM165 CIAO2B WNT11 DNASE1L3 CIRBP MRTFB PSMG1 STARD13 TMPRSS4 BET1 PRPF39 MED28 VASP TARS1 NECAP1 COX11 CCNB1IP1 KLHDC2 KDM5C ARFGAP1 NBPF1 PIGT PDCD10 MTDH HACD2 PLA2G3 GOT1 ARMCX1 DNAJC6 QPCT NKX2-5 AMD1 CBX8 MAP3K3 PRNP RPA2 REXO2 PAM NKX2-2 MAPK8IP3 UBA2 TEFM ZNF587B PNMA2 A4GALT PODNL1 SRI LYPLA1 ZC3H14 INPP5F IL3RA DDX18 ATP6V0B SUCO SEH1L ACSF2 TEX30 RHBG TCOF1 PPP2CA GZMM RAB5A SLC39A14 RTN1 PYHIN1 GCA RNF113A NDEL1 USP9X TNNT1 DEF8 APMAP EAPP BUB3 KIF1B RPLP0 NAP1L2 PEX7 TBC1D12 LSM14A SLC35B1 LILRA4 PCDH1 ACP1 AVPR1B C1GALT1C1 CAPRIN1 CETN3 SLC35A1 COL9A1 COPB2 EIF1B MRPS10 SIRT2 OXSR1 GTF3C3 MCFD2 NUP85 OSGIN1 FGF17 NGB PTDSS1 SLC4A1 SLIRP SKIC3 CUTC CHPT1 PDSS1 FBXO21 PGRMC1 PLCB3 GPRASP1 ADH5 CYP2A13 CCL7 PFN2 SDF4 SH2B2 INSIG2 ZNF205 ADIPOR2 FBXW12 CNPY4 CEP76 PCNA ATP6AP2 PCNP NDUFS3 BMPR1A ANAPC10 UBE2D2 C8orf33 FANCC ADRA2B OAT ANAPC2 CMAS MRS2 DERA RNF38 SC5D GTF2B NEFM NDUFA8 AIMP1 PEG3 KCNS1 TSC22D4 RHOA CUL4B TMEM209 PCSK2 PNPLA6 ODC1 PRDM14 CNOT7 PSMC6 DHCR7 ENPP2 FAF1 UFC1 KIFC1 MRPL49 ADSS2 SNCAIP NAMPT WDR12 PPP1R2 CTR9 TSPYL5 MMP26 MEGF6 CD3D YIPF6 BCL2L13 SYN3 IARS1 HAUS3 KIF5C RNF14 SLC39A6 NSA2 ETFA PPP1R7 PALB2 AP1AR TNFSF14 CPE HMGN4 VRTN TNNI2 IGF2BP2 TDP2 TROAP DMXL1 SUCLG1 KLHDC4 TFAP4 STMN2 CLCN3 POLR1D CYB5R4 LEPROT SRP9 NDUFA10 AUH GPM6A UBE2A OSTM1 SLC9A6 DDOST ANAPC13 GFPT1 PGF NHP2 SSR3 TAF1D SEMA6C KRT5 MUC4 RTCB KCNJ9 SPTLC1 CAPN7 CAT PMEPA1 SREK1 RCOR1 HOPX MKS1 AVP NAXD EGFL7 ITM2B RFC5 PSMD11 HSD17B12 EXO1 WFDC2 ZNF160 PSENEN RRAGA TCN2 GAL3ST4 CD33 MYL1 ZDHHC6 SCPEP1 CASD1 SUCLG2 DUSP12 SPIB ACTR6 RABAC1 CNIH1 GUCA2A SGCE SKIC2 UBE2K GFRA2 ARF4 NUP93 BLMH IMPACT NAP1L3 SLC28A1 GALC HNRNPF NUP37 MTFR1 GPR63 SH3GL2 ODF1 SLC28A3 ELAVL1 RAP1GDS1 SUPT4H1 FNDC3A OBI1 GAPDH NAE1 DHX15 AASDHPPT SERPINI1 RBMS3 RWDD3 TUSC3 RANBP6 TAOK1 RPS6KA3 SMARCA5 TBK1 YTHDF3 CDC50A RNF4 TM4SF5 PPWD1 ARPC3 PCBP4 RTCA LGI2 TMX1 ANP32E PAICS POLR1B FUBP3 GIPC1 ST13 CHRNB2 PTBP2 RGS4 ITIH2 METAP1 JMJD1C CSDC2 MAK16 APOL2 IRF7 SEC61A1 RNF34 SLC20A1 BTNL3 PIBF1 TBPL1 TRIM44 CEMP1 APLP2 AMPD1 PRMT5 MYO5C CNTNAP1 RPL10A KIR2DS3 NR3C1 SLTM BBIP1 SMAD2 ATN1 CRLF2 PHB2 BPNT2 RNF139 IAPP BTAF1 SHQ1 NDUFA5 LTB TUBG1 DRD5 PTCRA HNRNPA0 DENND5A SPSB1 GLO1 PIP4K2C STXBP1 ZNF444 ITGB1BP1 TMEM267 ARL8B DHX40 LRCH4 SDC2 SNX2 PCTP KCTD9 USP1 PLOD1 CCNI PPP4R1 USO1 MED13 INTS8 PTPN3 ACTR10 COX6C EPHB4 NPM1 PSMD7 MTUS2 CARMIL1 FXYD7 TSPYL1 PRKAR1A ESD CLIP1 KIF2A ECI2 NOL11 FRS3 PGRMC2 RIOX2 PCBP1 TSN DDX1 HSPD1 CCDC40 LILRB3 CAPZA1 ARFGAP3 RPL11 RPL8 PARP2 DRG1 ACADM EXD3 NT5M TJP3 CIAPIN1 TMPRSS3 FGF16 ATP5F1B TBL1XR1 NOC3L RPL36AL MDH1 SMAP1 HAT1 TCF7 MRPL15 SLC15A3 SH2D4A CDKN1B RANBP2 SAMD4B BTBD18 EOLA1 BAG2 EIF3J HMX1 YIF1A NTAQ1 ADAP1 ACBD4 GPD1L BEX4 FBXW2 CCL25 ALDH9A1 COPZ1 DNASE2 ABCB9 GYG1 PLEKHF2 RBP4 PRPSAP2 SNX3 DRP2 SYPL1 TACR3 ATP5PB DENND1B FEM1C WDR37 RAI1 KPNA3 TMEM59L CALCOCO2 SMG8 RPS7 PPP1R2C OSBPL8 BCAS2 MRPL35 GRAMD2B ERH ACAP2 MAP1LC3B CHGB SCRIB ATP5F1C PPIA ME2 EDC4 NUDT9 FAIM CETN2 SKAP1 ATP6V1B2 MRPS28 RRAGD UQCRFS1 FOXD2 NOL8 SQOR EIF3D SPC24 SS18L1 SLC25A6 SLC25A36 H4C9 PANK3 SLC10A1 NOD1 DARS2 PSMB3 TMEM41B CD8A SIX1 BTBD1 UBE2D3 PSMD10 RPF1 SUCLA2 ADGRD2 SARAF MPC2 XPOT TOR1B MOAP1 RCBTB2 CDC123 ARGLU1 PREB CREB3L1 ALPK1 TMEM140 ARCN1 PIGG EEF2 CEP63 DCPH1 PPM1A PPM1B CYC1 DTX4 ABHD10 SAE1 SNF8 SLC25A5 REEP5 ASXL2 RNF103 SIM2 DLD SPATA2L LIPT1 RPS15A ATP2A2 COPS7A PEX2 CRLF3 RIMS1 MRPL18 TMEM212 GFAP YWHAQ KCNH4 EPB41L5 RAB3IL1 KPNA2 GLUD1 PSMD6 ZNF143 CRYGC PPIP5K2 ISCA1 EFCC1 EIF4H DYNC1I1 MAGEA10 CAAP1 EPX ELOC SLC25A3 SDF2L1 LMAN1L CDH15 POP7 LETMD1 NDUFB4 IL13RA2 FURIN DAP3 PPP2R3C CCR3 ENSA ERN2 PPCS CLTCL1 DSE PLA2G2D HNRNPDL IFNGR1 C5orf22 ATP5MC3 BEX1 CREB3L2 TMED2 RPS6KC1 EEF1E1 SPCS1 CD248 PTDSS2 VAMP7 MAPK6 RLIG1 HOXA3 HMGCR LYL1 SCG3 CASZ1 TVP23B NFE2L2 DYNLT3 TAF2 PLEKHA6 CEND1 CRYBB3 TNS4 UBA5 ZNF226 SCN4A IL36A TRPM8 BTG3 RPS6KA4 DCTN3 GPI HSPA13 COL7A1 LTK KYAT3 CBFB HSP90AB1 EIF3E VAMP3 FZD6 MEAF6 FHL3 APOL3 DENND1C KLHL28 EIF2B2 TNFRSF13B PFKM LAMP2 BMP5 SLC35G2 BLTP3B MAGED1 TTR FNBP1L SESN1 ATF1 CDC40 HADH TMEM126B PJA2 TMEM59 XBP1 ATMIN APOO UBA3 PCSK1 PSMB4 AIFM1 CCT6B KIF5A LZTFL1 ASIC4 TMED1 BTF3 IDH3A TPD52 BLCAP SSX2IP DHRS7 FEM1B TMED10 MTRR BCL2L2 TRA2B GSTA4 RXYLT1 VDAC2 NRBF2 SERP1 ACSL1 ADSL DNM1L TMEM106B SCG5 ALDH18A1 ID1 MYH14 WBP11 SSTR3 ZNF611 PANK4 SEPHS2 CDS2 TRIAP1 MEST GSTM3 DRD2 CRX WDR44 DYNC1LI1 MYH13 CD6 ABCD1 CPNE3 FTH1 ANP32A ELP1 DOC2A HLA-DMB IQSEC2 ACAD10 POT1 RRAS2 FBXL5 QTRT2 ZMYND11 NEU3 NIF3L1 CDC7 SCGB2A1 SNAPC2 AGRN JOSD1 HSPE1 ATAD2B ACAT1 ORC2 HMBOX1 FIS1 NOC4L IL18BP TSPY1 RWDD1 RNF13 C22orf31 INTS12 SNAP91 SACM1L SYBU SCP2 ASS1 DNAJB14 MRPS33 GNAI1 GNE PPP3CA CIC NDUFS1 KHSRP HIPK2 CLDN11 PSMA1 BTNL8 FZD2 SHOC2 UBE4A PIGH ZCCHC10 SUMO1 NDUFA1 ATP5F1A CSGALNACT2 PLEKHG6 CACNG1 MYOD1 SEMA3F FNTA GGNBP2 MTMR2 SNRPB CDK10 ZWINT CUL4A PLAGL1 POP4 ALPP ADK GAK ABCC4 HNRNPK FDX1 APOBEC2 MKRN1 UNC50 UBE2N LIN7C DCTD PMF1 ARPC5 TRMT112 CTXND1 PNMA3 CYP11B2 TMOD1 IDH3B SDHB CCDC9 HIPK1 MRFAP1L1 AARS1 TSLIG3A PRCP OR10H3 ZNF207 PRELID3B S1PR2 TMEM33 CPD AGPAT5 RNF138 ATRAID ZFAND1 PDHX MXRA7 SYT13 TLR5 SETD3 PRKD3 CTF1 DHRS7B UBL3 ABCC10 UCHL1 NARS1 MARK1 CSDE1 TAF7 CITED2 CSRP3 CNOT8 PSMB5 AMZ2 RABGGTB SRSF10 VPS4B CUL3 GOLGA7 MRPL34 HDAC7 GIN1 EIF2S1 NBEA EFNA3 SMC6 CD164 MFN1 ABAT APOC1 HPRT1 MRPL19 MPIG6B ERC1 H2AZ1 CASQ2 LRFN3 ZBTB7A PRKACB ALAS1 SAMM50 AOPEP GZMH DHRS2 SMPDL3A LILRB1 DNMT1 PHTF2 APLNR COMMD3 PRRC2A ADCYAP1 COPB1 UNC93B1 GNAI3 TMEM70 TENT4A TNS3 MXRA8 GNB1 STUM ARPP19 ACTL8 UBE2E3 STRAP TMX2 APBA2 ACYP1 LRRC59 KSR1 BST2 NCK1 SOCS5 NECTIN2 ZNHIT6 GSAP ID4 KIR2DL2 PLPP1 CAPZA2 CNMD HNRNPD NME1 GDI2 MFF EPB41L3 MPHOSPH6 APIP YBX1 TOX UBE3C COL16A1 SLC26A1 NPTN MAP3K19 BTBD3 SLC6A20 SCAMP3 TMEM14B BTN2A1 ITGB7 FTL ASCC3 DHX29 PKIG KCNAB3 CCNB2 CARM1 TTC33 PLP2 CDC23 NDUFAF4 GUCA2B ARMCX5 MAMLD1 BMP10 CST8 SEPHS1 OR2C1 TOMM20 LARP4 PNPLA2 ECHDC3 HIGD1A GABRP MAGI1 PRIM1 PCDHGA10 TRIM15 YRDC PSMC2 XPNPEP2 LARP1 PRSS23 PGM3 NOX5 FBL CYTH4 SECTM1 ARPIN CD9 KRT10 MTPAP AP2M1 KIZ CYP4F12 SH3GLB1 EMC7 GTSE1 PRPH SCAMP1 COG2 DNAI1 IMPA1 TRAPPC14 SEC62 ENTPD3 MBD3 CHUK MAP2K1 MYG1 GCG HSF4 RPIA UBE2E1 LHX3 LTN1 YTHDC2 ADORA3 LOC728392 DERL2 NEUROD1 MINPP1 SEC14L4 MIS12 SNRPD3 RBM3 CTSO MAFB CCNT1 INA CCT4 GALNT12 ZNF721 ODR4 KIR2DL1 CD1A RAD23B LMNA ZZZ3 SRP72 WASF3 PRMT3 GCH1 MLPH COX7A2L ERO1A TRAPPC13 CYB5R1 SOX10 RPS3 LPXN ENTPD2 VIM GTF2E2 OR10H1 FMO2 ENOPH1 CSNK2B WIPI1 LIPA ETV4 NUP107 SULT1B1 MISP EVPL PSMB7 PTGES3 CTPS1 SLBP GTF3C4 TUBB ETNK1 NME7 RNF6 COPS3 RAB21 DPP8 CKLF PRSS53 ZNF574 DNAJB9 NMRK1 AKTIP FAT1 PRSS22 SLC33A1 ERBIN ITGA8 EIF3A PDIA6 RAB11FIP2 EIF3I SNX10 MRPS35 ANAPC5 KANSL2 ASCC1 DUSP11 CDC37L1 IFT52 PIGP HAX1 SCML1 TSPAN7 SKIC8 TMBIM6 SPCS2 TRAM1 FOXO4 MFAP1 PEMT USP16 KIFBP PLEKHF1 AMBN GREM1 SAR1B P4HB JTB RINT1 TP73 TIGAR PRC1 ATP8B1 SLC25A11 DDX51 FUZ PPA1 ACTL6A PZP SKP1 LAIR2 RAP2C SLC26A2 GPX3 DIP2A AHSA1 PRKRA EPS8L1 SERBP1 APOBEC3C TPRKB CPLX3 NEK4 LRRC8B TTC17 FZD9 SLC22A2 PSMB1 SEC24B PLEKHB1 MGAT2 CCT7 ZC3H7A ARL1 CMKLR1 MLF2 TTC38 ID3 ABCE1 RAB1A GPX7 C2 CCDC47 AIDA TGM2 SERPINB10 UFD1 RAB22A MAP4K3 METAP2 FABP5 GPR157 ALDH1A2 NAT2 PNN SUZ12 HSF2BP ASAP3 NAA35 GHITM DERL1 CD38 TSPAN3 KLK13 RIOK2 SEC23B BTN3A1 ARVCF MICB ERGIC2 PNMA1 ETAA1 SLC25A46 ATP6V1G1 PSMD14 VPS53 CHD1 GAD2 RWDD2A CDK8 CYP17A1 ABCD3 GNAS INSIG1 PCCB CATSPERH IFNB1 C6orf15 SRSF8 UNC119B MLH1 SGMS1 ZNHIT3 GPR162 SRPRB ILF2 PTAFR ALG5 MRPL17 NPPA LAPTM4A CDK7 FA2H SLC25A17 ASF1A PADI2 MICALL2 CCR8 CAMK2A NMNAT2 PRKAG1 ELAVL3 PIKFYVE KRT2 GABARAPL2 CRNN MRPS22 POLR2K RAB11A COMMD8 SSR4 FASTKD3 ASNS TRIM25 ETFDH WDR47 MRPS27 LSM6 RECQL4 AP5M1 UFM1 SELENOT DKKL1 ATG3 CHN1 ZNF358 OXA1L ZFAND6 NDFIP1 TMEM135 RPL30 HMGN1 DGUOK CEP192 NECTIN3 CCDC91 SIM1 GLT8D1 UQCRC2 MUC3B PDGFA PPP1CC NACA PPP1R8 INS GOT2 MUSK ALDH1A1 EID1 PLS1 IARS2 SEC22B MAST1 RHOT1 RUSC2 ARMCX2 CLCN1 ASGR2 SNX4 NHLRC2 NUP153 IMP3 ASCL3 RBM23 HNF1B MSL1 TACR2 ORMDL2 PSMD1 CSNK1A1 FUT6 TTC27 HAUS2 UTP11 DSCAM RPL6 HSPA14 TOB1 GDPD3 SH3BGRL KPTN CHMP5 ROBO1 NCOA4 LILRA3 RBX1 XPO1 SNRNP70 IMMT RNF111 LYSET RDX OSBP MTR ZDHHC4 BRD7 SCUBE3 SORL1 CTSC MRPL22 COG5 PRDX3 CKS1B TOB2 MRPL3 LYPD3 KDM4B U2SURP MAPRE1 PDE9A GMPR2 PRLH
